Source: Rummagene, which extracts columns of genes from supplementary tables. Genes are given as human symbols even where the study used another organism, and not in the table's order.

Genes (8): ISG15, IRF7, IFI6, IFIT3, IFIT2, IFIT1, TLR3, HLA-DRA
Column: onc2011320a.nxml--Gene_symbol
Caption: whereas, 80 transcripts were significantly downregulated more than 1,4-fold in both AIM2-expressing cell subclones (**Table 1**)  Interferon-stimulated genes (ISGs) upregulated by AIM2HLA-DRAIFI6IFIT1IFIT2HLA-DRBISG15IFIT3IRF7TLR3

Paper: PMC3307062
